Paper: PMC11961634
Gene lists read by software from the paper's tables and supplementary files (Rummagene). Names were converted to human gene symbols, whatever the organism studied; row order is not kept.

Column: 41419_2025_7577_MOESM3_ESM.xls-Sheet1-Unnamed_0
Genes (636): PHGDH KLF2 GPRC5A FSTL3 CCNG2 NTF3 PRSS53 ADAMTS1 CROT MAP9 RAB20 MKNK2 DUSP5 IL1RAP STAC2 TFPI2 LRRTM2 GALNT18 RNF175 SLC2A3 COXFA4L2 THBD ANGPTL4 MARCKSL1 CXCL2 CHST1 EIF1 DUSP1 ADAMTS5 PDE2A IGFBP3 MNMIP1 GCNA POFUT4 LONP1 ST3GAL1 GIPC3 ARHGAP32 SIRPA SMIM3 CSRNP1 P4HA1 MAF TBC1D3G CPA4 PNMA2 SLA PPP1R3G CELSR1 ELMOD1 ERRFI1 JUNB SAMD11 CAVIN2 RHPN2 ZNF296 DENND2A GEM TJP2 SMIM43 PHF24 MXD1 ZNF789 TSPAN2 ICOSLG KLF11 LRRC32 LFNG APLN FAM13A ADSS1 CLEC2B ABCA1 FHL1 PLIN2 C17orf100 ACKR3 SLC16A6 BEX2 NEDD4L H4C8 SCAI SH3BP5 TPI1 SYTL3 MYADM NECAB1 ATF3 CSRP2 EFNB3 HMBOX1 PTHLH MYC CSF2 SPSB1 CCDC18 NEK10 SLC3A2 MAML3 ADM2 SAP30 AMPD3 IL24 IGFBP5 FAM117B GPER1 CATSPER2 VWA1 SLC2A1 CA9 PEAR1 TGFBI RARA NIM1K ZNF30 EDNRA ISM2 CCL28 CREB5 N4BP3 SLC25A35 CPE NGLY1 B4GALNT2 BTG1 HSPA5 ANG SH2B2 MFAP4 DUSP6 EGR2 IRS2 GPT2 TACR1 PLEKHO1 AGAP1 COL24A1 FAM219A CLDN1 EFHD1 ADARB1 EFCAB7 LOXL4 DLG4 AIM2 RBM44 SDCBP2 C8orf58 INSYN2B SAMD12 TMEM255B NUPR1 TSLP SGF29 DHRS3 FAM111B CEP126 DUSP4 SNX33 CTNND2 SIK1 DYRK3 SPRY1 MRPS6 KCNG1 PLEKHF1 ETS1 ZNF442 SERPINE1 MPP2 STBD1 MXI1 LEP MAD1L1 NR4A3 THEMIS2 RRAGD RAB40C COL14A1 INSIG1 RELB MSH5 KCNE4 GAPDH PLAAT3 KLF7 ZSWIM5 BARX1 RRAD PLTP UNC5B GSDME GDF15 AVPI1 CMKLR1 MIPOL1 SIAH2 CFAP96 HAS2 LOXL2 CCN5 NTN1 GABBR2 SYT14 GBE1 GDPD3 SORBS2 RUBCNL PDLIM4 ADCY8 MSC PROSER2 ATR RFX2 CYP46A1 RSPH9 NAMPT LTB4R2 MIMS1 VCAN FLT1 HILPDA PLEKHA2 CREG2 FRZB SLC7A5 EGLN1 IER3 IER2 FHL2 ITGB3 PNRC1 PDE4D TMEM59L SLC6A4 JAG2 ADAM28 FGD6 FOS ALDH2 ZNF703 MTHFD2 GDAP1 C2orf72 GPR157 TG TRPM8 FIGN GPR176 PRELP DDIT4 PPP1R13L PTGES SGCG ZNF385A HUNK FBXO2 SLC5A3 P4HA2 CRISPLD2 ISYNA1 ENO2 HRH1 CADM1 KRT17 IL16 WHRN RCAN1 C6orf132 SLC25A27 RORA TMEM45A DLL1 KCP FCHO1 SMOX RAB33A OMD PGPEP1 CCL26 C2orf92 SPACDR FOSB SRD5A3 LURAP1L LBH TMEM178B SLC2A14 SYNPO ICAM1 BMP7 PHF1 BHLHA15 SEMA4B SLCO4A1 NOTCH3 OTUD1 BCL2A1 RUNX3 RTN2 ZNF205 H2AC18 STARD10 DEPTOR MARCHF3 ERO1A RNF144A NFKBIL1 PIM1 CTU1 TCAF2 IL6 C1orf115 ALDOA P2RY6 ATG14 PDK1 SPATA2L IL20RB KIF26B EPOR GYS1 LDAF1 ALKBH5 PITPNC1 LRATD1 EGR3 SCD PLAT CEBPG PFKFB4 GLIS3 DBP CYGB PFKP HIC1 SYT7 BCAR1 SLC2A5 JAM2 PTPRH FAM131C CHKB ALDOC LARP6 LRIG1 ISG20 SEPTIN3 NPAS2 CDON COL15A1 EIF4EBP3 PTGS1 TBX19 PELI2 TLR2 H2BC5 NR4A1 TMEM158 GRB10 ADAM8 PTX3 PCBP3 FNDC11 DNER PMP22 TSPAN18 RNF144B DDIT3 VEGFA WSCD1 RAPGEF4 FHIP1A AFAP1L1 FAM110B F3 RASSF5 PTPRN IFITM10 YEATS2 PKD1L2 FGFR2 ZNF682 MAFF SAMD9L GADD45B IMPA2 ITPR1 C1QTNF1 SPIRE1 ADAT2 ADM RAPGEF5 EFNA3 TBC1D3C ESR2 CA12 NYAP1 PPL TAF4B SCARB1 EGLN3 METRNL GPRC5B AKAP12 RASL12 TRIB1 SLC38A5 ZNF581 TMOD2 TLE3 NDNF PPFIA4 CEP162 GPI CDKN1C HK2 RGS4 MBNL3 TRIB3 ARID5A LAMP3 DYNLT5 KCTD16 HSD17B14 FSBP PTGIS EIF4EBP1 GDNF INSIG2 WNT2 PATL1 ARHGAP26 DNAJB9 EGR1 CDK18 NXPH3 ST8SIA4 SLC17A7 HSF4 SLC43A3 FN3K B4GALT6 LSM11 TMEM225B EGFL6 RGS9 CXCL3 GRAMD1C TMEM91 C17orf107 ATP2A3 ZNF782 TEX15 NR1D1 SAT1 PPP1R3C CHD1L NSUN7 ZNF608 RASSF7 PRKAG2 VPS37D TMIE PRKAB2 SHC3 PKP1 JUN COL4A1 RGS2 ARRDC3 NDRG1 PRAG1 ZNF793 CALHM6 RGS16 ARTN PGK1 ZFP69B NAP1L3 IFI44L SLC37A2 STC1 EEF1AKMT3 SLC6A6 G0S2 ZNF775 OSCAR ZFP36L1 HCFC1R1 TBC1D3L PDGFB CYP1B1 ATP6V0D2 ANKRD37 MTSS1 COL23A1 SEMA7A FOSL2 P3H2 SLITRK2 TMCC3 CASP8AP2 ENPEP STAC GXYLT2 FER1L6 SGK1 H2AC19 STC2 FAM107B EEF1A2 RNF122 C11orf96 BACH1 STEAP3 BHLHE40 BNIP3 H3-7 ZNF540 SACK1G GPR146 GKAP1 CCDC66 PRPS2 BCL11A WDR54 FAM162A KNL1 YPEL4 ADGRG1 PTPRD STK35 ZNF518A L1CAM IL7 ZCCHC2 ZP1 LGALS3 ASNS EPB41L4B BNC1 MAFK FOXQ1 KCNK12 CFD ZNF395 PTGS2 TNXB RUFY4 PER1 TFR2 ENO1 GAB2 ICAM5 TNFSF9 TIMP3 SLC6A8 CCDC102A NOG INHBE HCN2 ZNF787 IGFBP1 DHRS13 RTN4RL2 KLC4 TCIM ARG2 TNFAIP3 INHBB B9D2 MEX3B TNIP1 BHLHE41 RETREG1 SPTLC3 ADPRHL1 CXCL8 KDM3A SPAG4 PRR5L SHB AQP1 OSMR CCN4 ABCA13 PPP1R3B BCKDHA MCHR1 DPYSL4 LHX4 FRMD4B TSKU IL11 NFIL3 TCP11L2 FOLR3 ARFGEF3 ZNF334 BNIP3L SIRPB1 PGM1 PPP2R5B UBL4B ITPKA PGF NFATC2 ZNF441 TNIK ESYT3 LIMS2 CLEC3B CXCL1 DDIT4L COXFA4L3 SERPING1 VLDLR UPP1 NR4A2 SELENOM CD55 CAMK1D CLMN PRDM1 PCDHGC5 KLHL35 IRF2BP2 LOXL3 ECSIT TBC1D3D AK4 ORAI3 SYNGR3 CDCP1 NFKBIZ
